Gene lists read by software from the paper's tables and supplementary files (Rummagene). Names were converted to human gene symbols, whatever the organism studied; row order is not kept.

Genes (14): TTC3, DECR2, BHMT2, INMT, GSTM2, SAR1B, QDPR, DHRS1, NCKAP1, RGN, MGST1, GSTM4, ATP5MG, MT-CO2
Column: FSN3-8-3525.nxml--Abbrev
Caption: major metabolic organ in the body. Liver tissues collected from mice with or without LP**1**  List of 25 proteins found to be downregulated from LP10‐treated mouse liverCCD38TTC3DECR2DHRS1CP1A2INMTATP5LSAR1BCOX2RL19DHPRCY1BHMT2HEM2GSTM2GSTM4GSTM7CP013CK054ADT2RGNCOX41DHB5AK1D1MGST1

Paper: PMC7382123
